Paper: PMC10321661
Gene lists read by software from the paper's tables and supplementary files (Rummagene). Names were converted to human gene symbols, whatever the organism studied; row order is not kept.

Column: fimmu-14-1228200.pdf-1-Unnamed_0
Genes (7): USP21, COPS5, USP8, USP9X, USP20, USP22, OTUB1
